Paper: PMC5940770 (part 43 of 49)
Gene lists read by software from the paper's tables and supplementary files (Rummagene). Names were converted to human gene symbols, whatever the organism studied; row order is not kept.

Column: 41598_2018_25357_MOESM4_ESM.xlsx-Pathway_database-Unnamed_949
Caption: we queried the induced DE genes in the MSigDB database32. Nine of the top 1**5**  Supplementary table 5
Genes (21): TNFSF10 SLC17A5 RPL8 SLC16A3 MCHR1 PRSS23 MARK2 TINAG ICMT TRO PIK3R1 PLEKHB1 ORAI1 SRGN SHROOM1 ITGB8 SMURF1 PROM1 PCBD2 SLC35A3 TBX21

Column: 41598_2018_25357_MOESM4_ESM.xlsx-Pathway_database-Unnamed_950
Caption: we queried the induced DE genes in the MSigDB database32. Nine of the top 1**5**  Supplementary table 5
Genes (21): MARK4 SLU7 OSMR PNPLA3 SRP72 PCMT1 ITLN1 TLE1 RPL9 PSEN1 IDE SLC25A1 SLC16A4 TRPA1 SMURF2 TBX22 PRPH2 SHROOM2 MCL1 PIN4 TNFSF12

Column: 41598_2018_25357_MOESM4_ESM.xlsx-Pathway_database-Unnamed_951
Caption: we queried the induced DE genes in the MSigDB database32. Nine of the top 1**5**  Supplementary table 5
Genes (21): SMAD2 RPN1 TLE2 SLC51A SLC25A11 TRPC1 ITPR1 PODXL TNFSF15 SNRK MCTP1 TBX3 IDH1 SRPK1 SLC16A5 PINK1 PRRG1 PSEN2 PCNP SHROOM4 MAS1

Column: 41598_2018_25357_MOESM4_ESM.xlsx-Pathway_database-Unnamed_952
Caption: we queried the induced DE genes in the MSigDB database32. Nine of the top 1**5**  Supplementary table 5
Genes (21): TLE3 PIPOX TBX4 PSMA1 SLC51B MCTP2 MAST1 SRPK2 TNFSF4 SIRT2 ITPR2 SLC25A15 SMAD3 PCSK5 SOCS1 TRPC3 SLC16A6 PRRG2 PODXL2 IDH2 RPN2

Column: 41598_2018_25357_MOESM4_ESM.xlsx-Pathway_database-Unnamed_953
Caption: we queried the induced DE genes in the MSigDB database32. Nine of the top 1**5**  Supplementary table 5
Genes (21): SLC25A22 TNFSF8 OXTR TLL1 PITRM1 SLC17A5 MDGA1 MAVS PCSK9 PSMA3 SMAD4 TRPC5 PSAP RPS10 TBX5 SPCS1 SSH1 SLC16A7 ITPR3 POMT1 IDH3B

Column: 41598_2018_25357_MOESM4_ESM.xlsx-Pathway_database-Unnamed_954
Caption: we queried the induced DE genes in the MSigDB database32. Nine of the top 1**5**  Supplementary table 5
Genes (21): TRPM1 SLC25A1 DCSTAMP MBIP SLC16A8 PKD2 SLC25A3 P2RX1 PSEN1 PSMB4 IDI1 TBX6 SSH2 IZUMO1 PDF RPS11 MEP1A SMARCA1 SPG7 TPBG PPOX

Column: 41598_2018_25357_MOESM4_ESM.xlsx-Pathway_database-Unnamed_955
Caption: we queried the induced DE genes in the MSigDB database32. Nine of the top 1**5**  Supplementary table 5
Genes (21): P2RX3 SLC17A1 TMEM176B JAG2 MEP1B RPS12 SLC25A11 PPP2R5C PDPK1 SPN PSEN2 PKHD1 IDS SLC25A6 TRPM2 TCF12 SMARCA2 ST13 PSMC3 TPO MC1R

Column: 41598_2018_25357_MOESM4_ESM.xlsx-Pathway_database-Unnamed_956
Caption: we queried the induced DE genes in the MSigDB database32. Nine of the top 1**5**  Supplementary table 5
Genes (20): P2RX4 MERTK PSMC5 ST14 TMOD2 JTB PKMYT1 SLC27A2 TPSG1 RPS17 SMARCA5 TRPV1 PEX14 TCF15 SLC17A2 IFI30 SLC25A15 SPRR1A PSENEN MC2R

Column: 41598_2018_25357_MOESM4_ESM.xlsx-Pathway_database-Unnamed_957
Caption: we queried the induced DE genes in the MSigDB database32. Nine of the top 1**5**  Supplementary table 5
Genes (21): TRAT1 MET RPS19 SLC29A2 SMARCAD1 PSMG1 TNFRSF11B SPRR1B TCF21 PSMC6 MC3R PFDN5 PRAF2 ST3GAL6 TRPV2 PKN3 SLC25A22 SLC17A3 IFI6 P2RX5 KCNA1

Column: 41598_2018_25357_MOESM4_ESM.xlsx-Pathway_database-Unnamed_958
Caption: we queried the induced DE genes in the MSigDB database32. Nine of the top 1**5**  Supplementary table 5
Genes (20): SLC17A4 TRPV5 PTAFR TCL1A RPS2 KCNA2 MC4R PGGT1B MELTF IFNGR2 TNFSF12 SLC33A1 P2RX6 SMARCAL1 ST8SIA2 PRKD1 SLC25A3 PTBP1 TREH PLA2G2A

Column: 41598_2018_25357_MOESM4_ESM.xlsx-Pathway_database-Unnamed_959
Caption: we queried the induced DE genes in the MSigDB database32. Nine of the top 1**5**  Supplementary table 5
Genes (21): PTCH1 IFT46 ST8SIA3 RPS27 PHB1 P2RX7 SLC9A6 TRHDE PLA2G4B TRPV6 PTF1A TNFSF13 MFN2 KCNA3 SQSTM1 SLC17A5 PRLHR SMARCB1 TCOF1 MC5R SLC25A6

Column: 41598_2018_25357_MOESM4_ESM.xlsx-Pathway_database-Unnamed_960
Caption: we queried the induced DE genes in the MSigDB database32. Nine of the top 1**5**  Supplementary table 5
Genes (21): SLC18A2 PROCR PTCH2 P2RY1 RPS3 PHEX TCP11 TRHR IGF2BP2 ST8SIA4 MCC SLC9A7 KCNA4 TNNI3 TSHR PTGER3 SRC MFRP SMARCC1 PLA2G4C SLC27A2

Column: 41598_2018_25357_MOESM4_ESM.xlsx-Pathway_database-Unnamed_961
Caption: we queried the induced DE genes in the MSigDB database32. Nine of the top 1**5**  Supplementary table 5
Genes (21): P2RY11 SRGN TSPAN13 PHF12 SLC75A1 RPS3A IGF2BP3 SLU7 SMARCC2 STAT1 PLCE1 PTGER1 KCNA5 CRIPTO PTGES3 SLC29A2 SLC18A3 TRIM27 PROM1 MCHR1 TPD52

Column: 41598_2018_25357_MOESM4_ESM.xlsx-Pathway_database-Unnamed_962
Caption: we queried the induced DE genes in the MSigDB database32. Nine of the top 1**5**  Supplementary table 5
Genes (21): KCNA6 PRPH2 STK10 TSPAN15 IGF2R PTGER2 TPP1 RPS4Y1 SRP72 PLD1 SMAD2 SMARCD1 PTGS1 TRIP6 SLC2A4 PHF21A SLC19A1 MGAT1 MCL1 P2RY2 TEAD4

Column: 41598_2018_25357_MOESM4_ESM.xlsx-Pathway_database-Unnamed_963
Caption: we queried the induced DE genes in the MSigDB database32. Nine of the top 1**5**  Supplementary table 5
Genes (21): PTGS2 PRRG1 SMARCD2 IKBIP MGAT3 SMAD4 PTGER3 PLEKHF2 RPS5 SRPK1 PHF5A TSPAN31 MDFI SLC1A1 P2RY4 KCNB2 TFAP2A TRAPPC2 STK11 TRO SLC33A1

Column: 41598_2018_25357_MOESM4_ESM.xlsx-Pathway_database-Unnamed_964
Caption: we queried the induced DE genes in the MSigDB database32. Nine of the top 1**5**  Supplementary table 5
Genes (21): SRPK2 SLC9A6 PTH1R PLIN2 TRAPPC4 MDFIC P2RY6 KCNC1 MIP SMARCD3 TSPAN4 PTGER4 PHKA2 SLC1A4 TRPA1 RPS6KA4 PRRG2 ELP1 TFAP2B STK16 SMARCA2

Column: 41598_2018_25357_MOESM4_ESM.xlsx-Pathway_database-Unnamed_965
Caption: we queried the induced DE genes in the MSigDB database32. Nine of the top 1**5**  Supplementary table 5
Genes (21): MLANA KCNC3 PTMA SSH1 PAG1 TRPC1 SMARCE1 TFAP4 TSPAN7 SLC9A7 PSAP RPS6KA5 MED1 PTGFR PLIN3 STK17A PICK1 TRIM13 SLC1A5 SMARCA4 IKBKG

Column: 41598_2018_25357_MOESM4_ESM.xlsx-Pathway_database-Unnamed_966
Caption: we queried the induced DE genes in the MSigDB database32. Nine of the top 1**5**  Supplementary table 5
Genes (21): SLC1A6 PSEN1 PTMS PIF1 PAK1 SLU7 TGFB1 TRPC3 PLK1 AFDN TSPAN9 RPS6KB2 PTGIR SMARCA5 IL15 SSH2 STK17B SMC1A KCNC4 MED12 TRIM15

Column: 41598_2018_25357_MOESM4_ESM.xlsx-Pathway_database-Unnamed_967
Caption: we queried the induced DE genes in the MSigDB database32. Nine of the top 1**5**  Supplementary table 5
Genes (21): MLNR SMARCB1 PTH1R TRIM3 ST13 SMAD2 PALM WHR1 KCND3 TGFB2 PLOD2 TYRO3 RPS9 CAVIN1 SMG1 SLC20A1 MED13 TRPC5 PIGA IMMT PSEN2

Column: 41598_2018_25357_MOESM4_ESM.xlsx-Pathway_database-Unnamed_968
Caption: we queried the induced DE genes in the MSigDB database32. Nine of the top 1**5**  Supplementary table 5
Genes (21): STK3 MMD TYROBP SMG5 PIGB PARD3 KCNE1 IMPA1 SMARCC1 TGFB3 PTTG1 MED14 SLC20A2 PSENEN TRPM1 SMAD4 PLOD3 RRBP1 PTH2R ST14 TRPC5

Column: 41598_2018_25357_MOESM4_ESM.xlsx-Pathway_database-Unnamed_969
Caption: we queried the induced DE genes in the MSigDB database32. Nine of the top 1**5**  Supplementary table 5
Genes (21): RUVBL2 INPP5J PTTG1IP MED16 PLP2 UPK2 SMARCC2 TRPS1 SLC22A1 MME PIGC KCNE5 SMG6 TGFBR3 PTK7 SMARCA2 PSMG1 PARD6A ST3GAL6 STK36 TRPM2

Column: 41598_2018_25357_MOESM4_ESM.xlsx-Pathway_database-Unnamed_970
Caption: we queried the induced DE genes in the MSigDB database32. Nine of the top 1**5**  Supplementary table 5
Genes (21): PMAIP1 PTPN5 STK38 KCNE2 TSHB SLC22A11 SAE1 ST8SIA2 SMARCA4 SMG7 TGIF1 TRPV1 PTAFR MMP14 INPP5K PARD6B MED17 VAMP1 SMARCD1 PIGF PUF60

Column: 41598_2018_25357_MOESM4_ESM.xlsx-Pathway_database-Unnamed_971
Caption: we queried the induced DE genes in the MSigDB database32. Nine of the top 1**5**  Supplementary table 5
Genes (21): TGM3 SMNDC1 MMP15 IP6K3 ST8SIA3 MED24 TRPV2 PCDH1 STK38L PURA SLC22A12 PMPCA SMARCA5 PTCH1 SMARCD2 TTN KCNG2 SAMD4A VAMP2 PIGG PTPRA

Column: 41598_2018_25357_MOESM4_ESM.xlsx-Pathway_database-Unnamed_972
Caption: we queried the induced DE genes in the MSigDB database32. Nine of the top 1**5**  Supplementary table 5
Genes (21): IPO5 TWIST1 MED30 KCNG3 PCDH11X SMUG1 PMVK SARS2 PIGH TRPV5 VIPR1 PURB PTPRB TGM5 SLC22A13 PTCH2 MMP16 ST8SIA4 STK4 SMARCD3 SMARCB1

Column: 41598_2018_25357_MOESM4_ESM.xlsx-Pathway_database-Unnamed_973
Caption: we queried the induced DE genes in the MSigDB database32. Nine of the top 1**5**  Supplementary table 5
Genes (21): SNAI2 MED4 IPO9 PIGK SMARCE1 PWP1 PCDH12 PTGER1 TRPV6 KCNH1 MMP17 STMN1 STAT1 SBF1 PTPRC SLC22A14 PNPLA8 TWIST2 SMARCC1 VIPR2 THBS1

Column: 41598_2018_25357_MOESM4_ESM.xlsx-Pathway_database-Unnamed_974
Caption: we queried the induced DE genes in the MSigDB database32. Nine of the top 1**5**  Supplementary table 5
Genes (21): SCARF1 PIGO THPO VSIG2 PTGER2 PCDH7 STK10 SMARCC2 STRADA SMC1A IRF7 KCNH2 SLC22A2 TSHR PTPRD MMP24 POLG UBB PYDC1 SNAPC2 MERTK

Column: 41598_2018_25357_MOESM4_ESM.xlsx-Pathway_database-Unnamed_975
Caption: we queried the induced DE genes in the MSigDB database32. Nine of the top 1**5**  Supplementary table 5
Genes (21): MPL SMARCD1 KCNH4 SLC22A3 SNAPC3 PCDH8 STRADB THY1 PIGS SCG5 PTGER3 IRF9 RAB3IP STK11 TSPAN13 UBE3A MFN2 XCR1 SMC2 POLG2 PTPRF

Column: 41598_2018_25357_MOESM4_ESM.xlsx-Pathway_database-Unnamed_976
Caption: we queried the induced DE genes in the MSigDB database32. Nine of the top 1**5**  Supplementary table 5
Genes (21): SMARCD2 STT3A TSPAN15 PIGT PCDHA1 MPP1 MGST2 PTPRG POLRMT SMC3 SLC22A4 XPR1 IRS1 KCNJ1 TIE1 PTGER4 STK16 SNAPC4 UFD1 RACGAP1 SCO1

Column: 41598_2018_25357_MOESM4_ESM.xlsx-Pathway_database-Unnamed_977
Caption: we queried the induced DE genes in the MSigDB database32. Nine of the top 1**5**  Supplementary table 5
Genes (21): POMT1 ISCU PTGFR PIGU TSPAN31 SMARCD3 YKT6 SNAPC5 SLC22A6 UGCG PTPRH KCNJ10 PCDHA10 SMC4 STK17A MGST3 TIMM8A MPP2 RAD17 STT3B SCUBE1

Column: 41598_2018_25357_MOESM4_ESM.xlsx-Pathway_database-Unnamed_978
Caption: we queried the induced DE genes in the MSigDB database32. Nine of the top 1**5**  Supplementary table 5
Genes (21): SCUBE3 TINAG STUB1 PTPRJ SNF8 SMARCE1 SMG6 STK17B PTGIR PIGV KCNJ11 POR RAD23B SLC22A7 TSPAN4 MIB2 PCDHA11 UGT8 MPP3 ZYX ISOC1

Column: 41598_2018_25357_MOESM4_ESM.xlsx-Pathway_database-Unnamed_979
Caption: we queried the induced DE genes in the MSigDB database32. Nine of the top 1**5**  Supplementary table 5
Genes (20): PTH1R PCDHA2 UNC5C SDF2 TLE1 PPIB KCNJ14 PTPRK SLC22A8 MIER1 MPZ WHR1 RAD50 ISOC2 SMNDC1 PIGY SMC1A TSPAN7 STX12 SNRNP200

Column: 41598_2018_25357_MOESM4_ESM.xlsx-Pathway_database-Unnamed_980
Caption: we queried the induced DE genes in the MSigDB database32. Nine of the top 1**5**  Supplementary table 5
Genes (20): SNRNP40 PTH2R UPK1A PCDHA3 IST1 KCNJ15 PTPRM SMC2 PIGZ MIF RAD51 SLC23A1 PPOX SMPD4 MPZL1 TLE2 SELENOS SUFU STK3 TSPAN9

Column: 41598_2018_25357_MOESM4_ESM.xlsx-Pathway_database-Unnamed_981
Caption: we queried the induced DE genes in the MSigDB database32. Nine of the top 1**5**  Supplementary table 5
Genes (20): SUMO1 PPP1R9B PIM1 SENP1 UPK1B TLE3 ITGB1 KCNJ2 MRC1 TYRO3 SNRNP70 PTK7 STK36 PCDHA4 SMUG1 PTPRN SLC23A2 RAD51B SMC3 MINK1

Column: 41598_2018_25357_MOESM4_ESM.xlsx-Pathway_database-Unnamed_982
Caption: we queried the induced DE genes in the MSigDB database32. Nine of the top 1**5**  Supplementary table 5
Genes (20): TYROBP PTPN5 TLL1 PIM2 ITGB1BP1 SLC24A1 PTPRN2 SNAPC4 PCDHA5 IRAG1 STK38 SNRPA1 PPP2CA KCNJ3 SENP7 MKNK1 UPK2 SMC4 SUPT16H RAD51C

Column: 41598_2018_25357_MOESM4_ESM.xlsx-Pathway_database-Unnamed_983
Caption: we queried the induced DE genes in the MSigDB database32. Nine of the top 1**5**  Supplementary table 5
Genes (19): RAD51D PPP2R1A DCSTAMP UPK3A PTPRO PCDHA6 SMG6 SLC25A11 UPK2 MKNK2 PTPRA MS4A1 KCNJ4 PINK1 SNRNP200 ITGB3BP SNRPB SURF1 STK38L

Column: 41598_2018_25357_MOESM4_ESM.xlsx-Pathway_database-Unnamed_984
Caption: we queried the induced DE genes in the MSigDB database32. Nine of the top 1**5**  Supplementary table 5
Genes (20): SEPHS1 ITM2C PTPRS TMEM176B SMNDC1 PPP4R2 PTPRB RAD52 PIR KCNJ5 PCDHA7 SNRNP25 SYVN1 VAMP1 STK4 MS4A2 SLC25A13 USH2A AFDN SNRPB2

Column: 41598_2018_25357_MOESM4_ESM.xlsx-Pathway_database-Unnamed_985
Caption: we queried the induced DE genes in the MSigDB database32. Nine of the top 1**5**  Supplementary table 5
Genes (20): RAD54L STMN1 UTP11 PTPRC TAF1 MLN PPP6C PCDHA8 SLC25A14 TMOD2 ITPR2 PITX2 SMPD4 PTPRT SNRPC MSMO1 VAMP2 SNRNP40 SEPSECS KCNJ6

Column: 41598_2018_25357_MOESM4_ESM.xlsx-Pathway_database-Unnamed_986
Caption: we queried the induced DE genes in the MSigDB database32. Nine of the top 1**5**  Supplementary table 5
Genes (19): KCNJ8 PTPRU SNRNP48 TNFAIP1 SMUG1 MLNR SNRPD1 MSR1 PCDHAC1 STRADA PTPRD PPT1 UTP3 TAOK3 RAD9A PKN1 ITPR3 VIPR1 SLC25A17

Column: 41598_2018_25357_MOESM4_ESM.xlsx-Pathway_database-Unnamed_987
Caption: we queried the induced DE genes in the MSigDB database32. Nine of the top 1**5**  Supplementary table 5
Genes (18): PKN2 VIPR2 TNFRSF11B KCNK1 SNRNP70 MST1R RAE1 SNRPD2 SNAPC4 PRDX3 PTPRF MOAP1 STRADB SLC25A3 PCDHAC2 PTPRZ1 UTRN IVL

Column: 41598_2018_25357_MOESM4_ESM.xlsx-Pathway_database-Unnamed_988
Caption: we queried the induced DE genes in the MSigDB database32. Nine of the top 1**5**  Supplementary table 5
Genes (19): VAMP5 VSIG2 JUP PTPRG SLC25A4 PVR TNFRSF12A RALY PRDX5 MPL SNRNP200 PKN3 KCNK3 PCDHB11 MSTO1 STT3A SNRPD3 SNRPA TBCA

Column: 41598_2018_25357_MOESM4_ESM.xlsx-Pathway_database-Unnamed_989
Caption: we queried the induced DE genes in the MSigDB database32. Nine of the top 1**5**  Supplementary table 5
Genes (20): MSRB1 TBCC MPP1 SNRNP25 PXMP4 SNRPF PRELID1 XCR1 PLAGL1 PCDHB12 KCNK5 STT3B PTPRH TNFRSF17 KARS1 RANBP1 MTNR1A SLC25A5 SNRPA1 VANGL2

Column: 41598_2018_25357_MOESM4_ESM.xlsx-Pathway_database-Unnamed_990
Caption: we queried the induced DE genes in the MSigDB database32. Nine of the top 1**5**  Supplementary table 5
Genes (20): TBCD SLC26A2 RANBP2 SERP1 VAX2 QSOX1 SNRNP40 KCNK6 KATNB1 PREX1 MTNR1B MPP2 PCDHB15 XPR1 TNFSF12 STUB1 SNRPB PTPRJ SNRPG PLAT

Column: 41598_2018_25357_MOESM4_ESM.xlsx-Pathway_database-Unnamed_991
Caption: we queried the induced DE genes in the MSigDB database32. Nine of the top 1**5**  Supplementary table 5
Genes (19): RAE1 KCNMA1 PLK3 MPP3 SET SLC28A1 TNFSF13 PRICKLE1 RANBP3 STX12 SNRPB2 TBCE YKT6 PTPRK KCNA5 SNRPN VCL MTX1 SNRNP48

Column: 41598_2018_25357_MOESM4_ESM.xlsx-Pathway_database-Unnamed_992
Caption: we queried the induced DE genes in the MSigDB database32. Nine of the top 1**5**  Supplementary table 5
Genes (20): PRKCI SF3B3 RANBP9 VCX3A SNW1 SNRPC SUFU RAMP1 KCNE1 PTPRM FYRD1 SLC28A2 KCNMB2 TNNI3 SNRNP70 ZYX PCDHB2 MPZL1 MTX2 PLK4

Column: 41598_2018_25357_MOESM4_ESM.xlsx-Pathway_database-Unnamed_993
Caption: we queried the induced DE genes in the MSigDB database32. Nine of the top 1**5**  Supplementary table 5
Genes (19): RAMP2 SNRPD1 PCDHB3 SLC29A1 MUC1 RANGAP1 SFTPD VEGFA CRIPTO MRAS SNRPA PTPRN TP53 KCNE2 SUMO1 KCNMB3 PLOD2 PRKD1 SNX6

Column: 41598_2018_25357_MOESM4_ESM.xlsx-Pathway_database-Unnamed_994
Caption: we queried the induced DE genes in the MSigDB database32. Nine of the top 1**5**  Supplementary table 5
Genes (19): PCDHB4 MUC16 SNRPA1 SGK1 SUPT16H TPD52 KCNG3 SLC29A2 SNRPD2 MS4A2 PLOD3 PRNP SOD1 VLDLR PTPRN2 KCNMB4 RAPGEF5 TESK2 RAMP3

Column: 41598_2018_25357_MOESM4_ESM.xlsx-Pathway_database-Unnamed_995
Caption: we queried the induced DE genes in the MSigDB database32. Nine of the top 1**5**  Supplementary table 5
Genes (19): MST1R KCNN1 PSEN1 MUC20 PMF1 SURF1 RARB SNRPB SGK3 RANBP2 KCNIP2 SNRPD3 SLC2A2 SOD2 TPP1 VWC2 PCDHB6 TGFB1 PTPRO

Column: 41598_2018_25357_MOESM4_ESM.xlsx-Pathway_database-Unnamed_996
Caption: we queried the induced DE genes in the MSigDB database32. Nine of the top 1**5**  Supplementary table 5
Genes (19): SNRPB2 TRAPPC2 KCNN3 KCNJ6 SOX12 SLC2A4 WAS TGFBR1 SGSH SNRPF PDGFRA PTPRS RANGAP1 SYVN1 PSEN2 PMS1 MTA1 MUC4 RASSF1

Column: 41598_2018_25357_MOESM4_ESM.xlsx-Pathway_database-Unnamed_997
Caption: we queried the induced DE genes in the MSigDB database32. Nine of the top 1**5**  Supplementary table 5
Genes (19): KDELR1 SNRPC SOX18 WFS1 PSENEN PDPK1 SLC2A8 SNRPG RARRES1 TGM3 MTCH1 PTPRT PMS2 MUSK TAF1 KCNN4 SH3BGR TRAPPC4 RB1

Column: 41598_2018_25357_MOESM4_ESM.xlsx-Pathway_database-Unnamed_998
Caption: we queried the induced DE genes in the MSigDB database32. Nine of the top 1**5**  Supplementary table 5
Genes (17): SNRPD1 MTNR1A NSD2 TAOK3 PDPN PTPRU SNRPN MYH9 RCE1 SOX21 TGM5 RBAK KDELR2 PTGDS SLC30A3 KCNQ1 TRIM14

Column: 41598_2018_25357_MOESM4_ESM.xlsx-Pathway_database-Unnamed_999
Caption: we queried the induced DE genes in the MSigDB database32. Nine of the top 1**5**  Supplementary table 5
Genes (18): SOX30 SHH TRIM15 PMVK RDH8 SNRPD2 PDYN PTGES2 KCNQ2 MYO1A SLC30A5 MTNR1B WNT1 SNUPN PTPRZ1 KHK TIMM50 RBBP4

Column: 41598_2018_25357_MOESM4_ESM.xlsx-Pathway_database-Unnamed_1000
Caption: we queried the induced DE genes in the MSigDB database32. Nine of the top 1**5**  Supplementary table 5
Genes (19): SNRPD3 SIAH1 PNKP SNW1 SOX5 RER1 KCNQ3 TBCA SLC31A1 RBBP5 TIMP1 PTN WNT11 PDZD2 TRIM3 MYO1C PUM3 PVR MTSS1

Column: 41598_2018_25357_MOESM4_ESM.xlsx-Pathway_database-Unnamed_1001
Caption: we queried the induced DE genes in the MSigDB database32. Nine of the top 1**5**  Supplementary table 5
Genes (19): NAGPA WNT2B CAVIN1 PXMP4 SP1 TRO SLC31A2 RBBP8 NHERF4 MUL1 SNRPF TBCC PNP SORBS1 KCNQ5 TLK1 DELE1 RGR SIAH2

Column: 41598_2018_25357_MOESM4_ESM.xlsx-Pathway_database-Unnamed_1002
Caption: we queried the induced DE genes in the MSigDB database32. Nine of the top 1**5**  Supplementary table 5
Genes (18): PECAM1 TRPC5 KCNS1 RBFOX2 SP100 SNRPG MUSK TBCD ECPAS NARF PTS POFUT1 QSOX1 RHAG SIGIRR TLK2 SLC33A1 WNT5A

Column: 41598_2018_25357_MOESM4_ESM.xlsx-Pathway_database-Unnamed_1003
Caption: we queried the induced DE genes in the MSigDB database32. Nine of the top 1**5**  Supplementary table 5
Genes (19): TBCE TRPS1 KIAA1217 RAB26 PXMP4 RBM14 RHBDL1 SP140 POLA1 MX1 SIK1 PGM5 SP2 SLC34A1 NCAM1 SNRPN TLR1 WNT7A KDELR1

Column: 41598_2018_25357_MOESM4_ESM.xlsx-Pathway_database-Unnamed_1004
Caption: we queried the induced DE genes in the MSigDB database32. Nine of the top 1**5**  Supplementary table 5
Genes (19): RAE1 KDELR2 SP3 RBM39 SPAG6 SLC34A2 POLB SIK2 WNT8B IQCN PYCARD MYD88 TTN RHBG SNUPN TLR3 PGRMC1 FYRD1 NCAM2

Column: 41598_2018_25357_MOESM4_ESM.xlsx-Pathway_database-Unnamed_1005
Caption: we queried the induced DE genes in the MSigDB database32. Nine of the top 1**5**  Supplementary table 5
Genes (19): YWHAG TLR4 PHB1 SNW1 CCAR2 KDR MYO6 SPCS1 RAMP1 POLD1 NCF4 SIK3 RHCE SLC34A3 CRIPTO PYDC1 RBM45 SP4 TWIST1

Column: 41598_2018_25357_MOESM4_ESM.xlsx-Pathway_database-Unnamed_1006
Caption: we queried the induced DE genes in the MSigDB database32. Nine of the top 1**5**  Supplementary table 5
Genes (18): RBM5 TWIST2 TESK2 SIRT1 QSOX1 SLC35A1 RHCG TLR6 POLD2 YWHAH RAMP2 MYO9B KIF13B NCKAP1L PHEX KEL SPG21 SORBS1

Column: 41598_2018_25357_MOESM4_ESM.xlsx-Pathway_database-Unnamed_1007
Caption: we queried the induced DE genes in the MSigDB database32. Nine of the top 1**5**  Supplementary table 5
Genes (19): TLR7 PI4K2A KIF15 SPI1 RAB11A NAE1 SPINK5 SIRT2 TGFB1 SP100 UBB RBM6 SLC38A3 RAMP3 POLD4 KHDRBS1 NCR2 RHD ZAP70

Column: 41598_2018_25357_MOESM4_ESM.xlsx-Pathway_database-Unnamed_1008
Caption: we queried the induced DE genes in the MSigDB database32. Nine of the top 1**5**  Supplementary table 5
Genes (18): NCR3 SPIB PICALM SPTA1 SP140 ZBTB16 KIF1B RAB11FIP5 RANBP2 UBE3A NAMPT RHO SIRT3 RBMY1A1 TGFBR1 TLR8 SLC39A2 POLE

Column: 41598_2018_25357_MOESM4_ESM.xlsx-Pathway_database-Unnamed_1009
Caption: we queried the induced DE genes in the MSigDB database32. Nine of the top 1**5**  Supplementary table 5
Genes (18): SPAG6 TLR9 KIR2DL1 POLE2 TGM3 SIRT4 PICK1 RAB14 UBR3 NCSTN SPTAN1 KIF1C ZBTB7B RANGAP1 NBN RHOT1 SLC3A1 SPO11

Column: 41598_2018_25357_MOESM4_ESM.xlsx-Pathway_database-Unnamed_1010
Caption: we queried the induced DE genes in the MSigDB database32. Nine of the top 1**5**  Supplementary table 5
Genes (19): TM4SF4 RAB1B KIR2DL3 KIF20A POLE3 PIGR SIRT5 RHOT2 NCK2 MT-ND1 UFD1 TGM5 SPCS1 SLC40A1 SPTB ZIC1 SPOP RARRES1 RBPJ

Column: 41598_2018_25357_MOESM4_ESM.xlsx-Pathway_database-Unnamed_1011
Caption: we queried the induced DE genes in the MSigDB database32. Nine of the top 1**5**  Supplementary table 5
Genes (19): SQSTM1 SPG21 RCAN1 KIR2DL4 SIRT6 NDST2 RNF139 ZIC2 SLC43A1 KIF20B NCKIPSD SPTBN1 TM4SF5 RAB21 TIMM50 POLG RCE1 UGCG PIGU

Column: 41598_2018_25357_MOESM4_ESM.xlsx-Pathway_database-Unnamed_1012
Caption: we queried the induced DE genes in the MSigDB database32. Nine of the top 1**5**  Supplementary table 5
Genes (19): POLG2 KIF4A SPTBN2 ZNF141 RAB22A RDH8 SKAP2 SPINK5 NCR1 NDC1 TIMP1 KIR2DS3 RNF144B UGT8 SRCAP PIGY SLC46A1 NDUFA1 RCC1

Column: 41598_2018_25357_MOESM4_ESM.xlsx-Pathway_database-Unnamed_1013
Caption: we queried the induced DE genes in the MSigDB database32. Nine of the top 1**5**  Supplementary table 5
Genes (19): SPTA1 UNC5C KIF5B SPTBN4 NDUFA13 SREBF1 TMPRSS11E POLH RER1 SLC4A1 REC8 ZNF384 NCR2 KIR2DS4 TLK1 RAB27A PIKFYVE SLC35A1 ROBO1

Column: 41598_2018_25357_MOESM4_ESM.xlsx-Pathway_database-Unnamed_1014
Caption: we queried the induced DE genes in the MSigDB database32. Nine of the top 1**5**  Supplementary table 5
Genes (19): RAB30 SREBF2 KIFAP3 ROBO4 SLC7A6 POLI SREBF1 KIR3DL2 RECQL PKD1 TMPRSS6 SLC4A11 RGMB TLK2 SPTAN1 NDUFA2 ZNF675 UPK2 NCSTN

Column: 41598_2018_25357_MOESM4_ESM.xlsx-Pathway_database-Unnamed_1015
Caption: we queried the induced DE genes in the MSigDB database32. Nine of the top 1**5**  Supplementary table 5
Genes (18): ROM1 RGR RELA KIRREL3 POLK SRPK1 TLR1 SLC4A3 PKD2 TMSB4Y NDFIP1 USH2A RAB35 NDUFA6 SPTB KLC1 SLC7A7 SRP68

Column: 41598_2018_25357_MOESM4_ESM.xlsx-Pathway_database-Unnamed_1016
Caption: we queried the induced DE genes in the MSigDB database32. Nine of the top 1**5**  Supplementary table 5
Genes (18): PKHD1 SRP9 NDFIP2 REPIN1 POLL NDUFA9 SLC4A4 TLR3 SLC7A9 RAB36 SPTBN1 RHAG KISS1R TNFRSF8 UTP11 SRPK2 ROR1 KLC2

Column: 41598_2018_25357_MOESM4_ESM.xlsx-Pathway_database-Unnamed_1017
Caption: we queried the induced DE genes in the MSigDB database32. Nine of the top 1**5**  Supplementary table 5
Genes (18): NDUFAB1 NHERF1 RHBDL1 PKP2 RERG SRRM1 KL ROR2 KLHDC3 SRPRA RAB37 SPTBN2 POLQ UTP3 SLC5A1 TLR4 TNFSF15 NDP

Column: 41598_2018_25357_MOESM4_ESM.xlsx-Pathway_database-Unnamed_1018
Caption: we queried the induced DE genes in the MSigDB database32. Nine of the top 1**5**  Supplementary table 5
Genes (17): TLR6 SRSF10 SPTBN4 UTRN NDUFA13 RHBG KLHL25 NDUFB6 NHERF2 ROS1 RAB3A TNIP1 PKP4 REST SLC5A3 POLR1C SRSF1

Column: 41598_2018_25357_MOESM4_ESM.xlsx-Pathway_database-Unnamed_1019
Caption: we queried the induced DE genes in the MSigDB database32. Nine of the top 1**5**  Supplementary table 5
Genes (18): SMAD3 PLA2R1 RHCE KLRB1 SRSF10 NDUFS1 RETSAT RRH NDUFS4 TLR7 POLR1E SRSF12 SREBF1 SLC5A6 RAB3IP VAMP5 TNK1 KLK13

Column: 41598_2018_25357_MOESM4_ESM.xlsx-Pathway_database-Unnamed_1020
Caption: we queried the induced DE genes in the MSigDB database32. Nine of the top 1**5**  Supplementary table 5
Genes (18): SMAD4 KLRC1 SRP68 RHCG NDUFS2 PLAUR SLC6A2 VANGL2 KLK6 RAB5B POLR2B SRSF2 TLR8 SRSF11 NEDD9 TNK2 RTN1 REXO4

Column: 41598_2018_25357_MOESM4_ESM.xlsx-Pathway_database-Unnamed_1021
Caption: we queried the induced DE genes in the MSigDB database32. Nine of the top 1**5**  Supplementary table 5
Genes (18): SRP9 VAX2 TLR9 RAB6A KLRC2 STAG3 RHD KPNA1 SLC6A4 NEK11 TNKS RTN4 SMARCE1 RFX5 SRSF12 POLR2C PLCE1 NDUFS3

Column: 41598_2018_25357_MOESM4_ESM.xlsx-Pathway_database-Unnamed_1022
Caption: we queried the induced DE genes in the MSigDB database32. Nine of the top 1**5**  Supplementary table 5
Genes (18): KLRD1 TNP1 KPNA2 STAU1 SMG1 POLR2D TM4SF4 RGN SRPRA VCAN RAB7A NDUFS4 RHO PLD2 SRSF2 NEK6 SLC6A7 RXFP3

Column: 41598_2018_25357_MOESM4_ESM.xlsx-Pathway_database-Unnamed_1023
Caption: we queried the induced DE genes in the MSigDB database32. Nine of the top 1**5**  Supplementary table 5
Genes (18): KPNB1 RAB9A RHOT1 TOR1A NDUFS7 SRSF4 RYK RGS12 SLC6A9 SMURF1 STEAP2 NET1 TM4SF5 SRSF10 VCX3A PLP2 POLR2E KLRF1

Column: 41598_2018_25357_MOESM4_ESM.xlsx-Pathway_database-Unnamed_1024
Caption: we queried the induced DE genes in the MSigDB database32. Nine of the top 1**5**  Supplementary table 5
Genes (18): SRSF12 RHOB NDC1 NF1 STIM1 NDUFS8 KLRG1 RABEP1 PLSCR1 TP53RK KPTN SRSF5 RHOT2 SLC7A1 VEGFA POLR2F SMURF2 RYR1

Column: 41598_2018_25357_MOESM4_ESM.xlsx-Pathway_database-Unnamed_1025
Caption: we queried the induced DE genes in the MSigDB database32. Nine of the top 1**5**  Supplementary table 5
Genes (18): SLC7A2 SNRK NF2 KLRK1 RABEPK S1PR3 VLDLR SRSF6 TPP1 TMPRSS11E STT3A SRSF2 PMEL POLR2G KRT18 RHOXF1 NDUFV1 RNF139

Column: 41598_2018_25357_MOESM4_ESM.xlsx-Pathway_database-Unnamed_1026
Caption: we queried the induced DE genes in the MSigDB database32. Nine of the top 1**5**  Supplementary table 5
Genes (18): NFAM1 STT3B TMPRSS6 POLR2I STAG3 SLC7A6 RABGAP1 VWC2 RING1 SOCS1 NECAB3 PNN KRT19 KPNA1 S1PR4 TPP2 RNF144B SRSF7

Column: 41598_2018_25357_MOESM4_ESM.xlsx-Pathway_database-Unnamed_1027
Caption: we queried the induced DE genes in the MSigDB database32. Nine of the top 1**5**  Supplementary table 5
Genes (18): STAU1 KRT20 SLC7A7 NECAP2 SPCS1 KPNA3 SRSF9 RAF1 POLR2J PODXL TMSB4Y SBF1 TPPP ROBO1 RIPPLY1 WAS NFATC1 STX10

Column: 41598_2018_25357_MOESM4_ESM.xlsx-Pathway_database-Unnamed_1028
Caption: we queried the induced DE genes in the MSigDB database32. Nine of the top 1**5**  Supplementary table 5
Genes (18): RIPPLY2 NFKBIB POLR2K KRT7 KPNB1 NEO1 WFS1 SPG7 TNFRSF8 SLC7A8 RAMP2 TPST1 PODXL2 SSB ROBO4 SCARB2 SUB1 STEAP2

Column: 41598_2018_25357_MOESM4_ESM.xlsx-Pathway_database-Unnamed_1029
Caption: we queried the induced DE genes in the MSigDB database32. Nine of the top 1**5**  Supplementary table 5
Genes (18): TPST2 KRTAP6-1 RNF14 SCARF1 NEU3 STIM1 KRT1 TNFSF15 STAT1 ROM1 POLR2L NLK NELFA SPN RAMP3 SLC7A9 PLPP1 SUDS3

Column: 41598_2018_25357_MOESM4_ESM.xlsx-Pathway_database-Unnamed_1030
Caption: we queried the induced DE genes in the MSigDB database32. Nine of the top 1**5**  Supplementary table 5
Genes (17): ROR1 SPRR1A TPTE KRTCAP2 SUGT1 RAP1GAP WNT1 STAT2 POLR3C SLC8A1 STT3A TNIP1 NLRC3 NEXN PPT1 SCN2B RNF216

Column: 41598_2018_25357_MOESM4_ESM.xlsx-Pathway_database-Unnamed_1031
Caption: we queried the induced DE genes in the MSigDB database32. Nine of the top 1**5**  Supplementary table 5
Genes (16): SLCO1B1 NLRC4 WNT2B NFAM1 TRAF6 SUMO1 RASSF9 POLR3G STT3B SPRR1B KTN1 RNF4 TNK1 SCN4B ROR2 STAT3

Column: 41598_2018_25357_MOESM4_ESM.xlsx-Pathway_database-Unnamed_1032
Caption: we queried the induced DE genes in the MSigDB database32. Nine of the top 1**5**  Supplementary table 5
Genes (16): SCN8A TNK2 WNT8B NGFR STK36 NLRP12 RNGTT RBFOX1 TRAF7 SUMO3 PREX1 POLR3H SLCO1B3 L2HGDH STX10 ROS1

Column: 41598_2018_25357_MOESM4_ESM.xlsx-Pathway_database-Unnamed_1033
Caption: we queried the induced DE genes in the MSigDB database32. Nine of the top 1**5**  Supplementary table 5
Genes (17): TRAK1 PRKAR2A SCNN1G SUB1 NMB SLCO2A1 TNKS RRH NINJ2 L3MBTL4 RNMT SUPV3L1 YWHAG LAMB1 POLR3K SQSTM1 RCN1

Column: 41598_2018_25357_MOESM4_ESM.xlsx-Pathway_database-Unnamed_1034
Caption: we queried the induced DE genes in the MSigDB database32. Nine of the top 1**5**  Supplementary table 5
Genes (17): RNPS1 SLMAP TNP1 SRC SCTR LAMP1 PRKCB NKG7 RCN2 TRAT1 RTN1 POLRMT NMBR SURF1 SUDS3 YWHAH LAMB1

Column: 41598_2018_25357_MOESM4_ESM.xlsx-Pathway_database-Unnamed_1035
Caption: we queried the induced DE genes in the MSigDB database32. Nine of the top 1**5**  Supplementary table 5
Genes (18): ZAP70 RTN4 SDC1 TOR1A NMI NLGN1 LAMC3 POMGNT1 PRKCZ LAMP2 SRGN SUGT1 RDH14 SUFU SURF6 TRIB1 RPA1 SMPD2

Column: 41598_2018_25357_MOESM4_ESM.xlsx-Pathway_database-Unnamed_1036
Caption: we queried the induced DE genes in the MSigDB database32. Nine of the top 1**5**  Supplementary table 5
Genes (17): SNTB1 LAMP3 LAMP1 SUV39H1 TP53RK PRKD1 NMU SRP72 RPA2 ZBTB16 NMBR RER1 SUMO1 TRIB2 POMT1 SDCBP RTN4RL1

Column: 41598_2018_25357_MOESM4_ESM.xlsx-Pathway_database-Unnamed_1037
Caption: we queried the induced DE genes in the MSigDB database32. Nine of the top 1**5**  Supplementary table 5
Genes (17): LAMP2 SDHC PRLHR SNTB2 POP1 SRPK1 SUMO3 SUPT16H RPA3 RERG ZBTB7B TPP1 SUV39H2 RTN4RL2 LANCL2 NMUR1 TRIM23

Column: 41598_2018_25357_MOESM4_ESM.xlsx-Pathway_database-Unnamed_1038
Caption: we queried the induced DE genes in the MSigDB database32. Nine of the top 1**5**  Supplementary table 5
Genes (18): SNTG1 RPA4 SUPV3L1 PRMT8 LAPTM4A SUPT3H TPP2 NMUR2 POP4 LAMP3 SUZ12 RETSAT SEC22C ZIC1 SRPK2 TRNAU1AP RXFP3 NNT

Column: 41598_2018_25357_MOESM4_ESM.xlsx-Pathway_database-Unnamed_1039
Caption: we queried the induced DE genes in the MSigDB database32. Nine of the top 1**5**  Supplementary table 5
Genes (18): ZIC2 RYK TPPP RGMB PRNP RPAIN NOTCH2 SUPT4H1 LARGE1 POT1 TSC1 SEC62 SYCE1 NOD1 SSH1 LANCL1 SURF1 SNTG2
